Paper: PMC5118885
Source: Rummagene, which extracts columns of genes from supplementary tables. Genes are given as human symbols even where the study used another organism, and not in the table's order.

Column: 12864_2016_3291_MOESM4_ESM.xlsx-All-Unnamed_4
Genes (56): ABCA12 ABI3BP ACOD1 ACSBG2 ADGRG7 ANGPTL4 ANKRD9 AREG ARHGEF4 ATF3 BUB1 CAMK1G CORO6 CS CYP1A1 EGR1 FGFBP2 FNDC1 FOS FST GABRA3 GALE GCNT2 GRIK4 GRM2 HBG2 HKDC1 IL22RA1 IQSEC3 ME1 MGP MUSTN1 MYO1A NIM1K NOG NR4A3 PCK2 PCSK4 PDE11A RERG RIMS1 S100A12 SARM1 SIK1 SLC25A48 SLC38A11 SLC4A1 SPTB SPTBN5 SSPN TFPI2 THRSP TMEM154 TMEM86A UNC5A VMA12

Column: 12864_2016_3291_MOESM1_ESM.docx-0-Gene
Genes (24): AREG CDKN2B CYP1A1 FGFBP2 FST GAPDH HDAC1 HDAC2 HDAC3 HDAC4 HSP90AA1 HSP90B1 HSPA13 HSPA4L HSPA5 HSPA8 HSPA9 HSPB1 HSPD1 HSPH1 MAGT1 RPL4 SIK1 THRSP

Column: 12864_2016_3291_MOESM5_ESM.docx-0-Gene_Name
Genes (20): ACSBG2 ACSL6 AGR2 ANGPTL4 BUB1 CRYBA2 G0S2 HKDC1 LOXL4 LRRC4 MAP3K7CL MMP7 NOG NOX1 PTGER2 RAB7B RIMS1 TMEM154 TRIM9 UNC5A
